Paper: PMC13788691
Source: Rummagene, which extracts columns of genes from supplementary tables. Genes are given as human symbols even where the study used another organism, and not in the table's order.

Column: v1.xml-Table_2-Protein
Genes (21): AMBP, AOC3, APOA1, APOM, CAMP, CHL1, ECM1, FBLN1, HABP2, HRG, KRT2, KRT9, LTF, PON3, PPIB, PZP, SERPINA3, SERPINC1, SERPIND1, SERPINF1, TF

Column: mmc1.xlsx-ST6-Protein_IDS-Unnamed_1
Genes (246): A1BG, A2M, ADAMTS13, ADIPOQ, AFM, AGT, AHSG, ALB, ALDOA, AMBP, ANG, ANGPTL3, ANPEP, AOC3, APCS, APMAP, APOA1, APOA2, APOA4, APOB, APOC1, APOC2, APOC3, APOC4, APOD, APOE, APOH, APOL1, APOM, ATRN, AZGP1, B2M, BCHE, BTD, C1QA, C1QB, C1QC, C1R, C1RL, C1S, C2, C3, C4A, C4B, C4BPA, C4BPB, C5, C6, C7, C8A, C8B, C8G, C9, CA1, CACNA2D1, CAMP, CD109, CD14, CD163, CD44, CD5L, CDH5, CDKL3, CETP, CFB, CFD, CFH, CFHR1, CFHR2, CFHR4, CFHR5, CFI, CFP, CHL1, CLEC3B, CLU, CNDP1, COG4, COL18A1, COL6A3, COLEC10, COLEC11, COMP, CP, CPB2, CPN1, CPN2, CRISP3, CRP, CRTAC1, CST3, DBH, DPP4, DSG2, ECM1, EFEMP1, EIF3G, ENPP2, ERN1, F10, F11, F12, F13A1, F13B, F2, F5, F7, F9, FBLN1, FCGBP, FCN2, FCN3, FETUB, FGA, FGB, FGG, FLNA, FN1, FUCA1, GAPDH, GC, GGH, GNPTG, GPLD1, GPX3, GSN, HABP2, HBA1, HBB, HGFAC, HP, HPR, HPX, HRG, HSP90B1, HSPA5, HSPG2, IGF2, IGFALS, IGFBP3, IGFBP5, IGFBP6, IGLL1, IGLL5, IL1RAP, INHBC, ITGA2, ITIH1, ITIH2, ITIH3, ITIH4, JCHAIN, KLKB1, KNG1, KRT1, KRT10, KRT2, KRT5, KRT9, LBP, LCP1, LDHA, LDHB, LGALS3BP, LPA, LRG1, LRP1, LTF, LUM, LYVE1, LYZ, MAN1A1, MASP1, MASP2, MBL2, MMP2, MSN, NCAM1, NECTIN1, NEO1, NRP1, OLFM1, ORM1, ORM2, PCOLCE, PCSK9, PCYOX1, PDIA3, PEPD, PF4, PFN1, PGLYRP2, PI16, PIGR, PKM, PLA2G7, PLG, PLTP, PLXDC2, PNPLA8, PON1, PON3, PPBP, PPIB, PRG4, PROC, PROCR, PROS1, PROZ, PZP, QSOX1, RARRES2, RBP4, RNASE1, SAA4, SELENOP, SELL, SERPINA1, SERPINA10, SERPINA3, SERPINA4, SERPINA5, SERPINA6, SERPINA7, SERPINC1, SERPIND1, SERPINF1, SERPINF2, SERPING1, SHBG, SPP2, ST3GAL6, TF, TFRC, TGFBI, THBS1, TLN1, TMEM198, TNXB, TTR, TUBB1, UTS2, VCL, VNN1, VTN, VWF

Column: mmc1.xlsx-ST6-Protein_IDS-Unnamed_2; mmc1.xlsx-ST7-Frailty_Survival_Models-Supplementary_Table_7_-_Prospective_associations_of_proteins_with_survival_and_resilience_in_the_Leiden_Longevity_Study; mmc1.xlsx-ST10-Linear_Mixed_Models-Supplementary_Table_10_-_Cross-sectional_associations_of_proteins_and_familial_longevity_in_the_Leiden_Longevity_Study; mmc1.xlsx-ST18-Overlap_Platforms-Unnamed_1
Genes (248): A1BG, A2M, ADAMTS13, ADIPOQ, AFM, AGT, AHSG, ALB, ALDOA, AMBP, ANG, ANGPTL3, ANPEP, AOC3, APCS, APMAP, APOA1, APOA2, APOA4, APOB, APOC1, APOC2, APOC3, APOC4, APOD, APOE, APOH, APOL1, APOM, ATRN, AZGP1, B2M, BCHE, BTD, C1QA, C1QB, C1QC, C1R, C1RL, C1S, C2, C3, C4A, C4B, C4BPA, C4BPB, C5, C6, C7, C8A, C8B, C8G, C9, CA1, CACNA2D1, CAMP, CD109, CD14, CD163, CD44, CD5L, CDH5, CDKL3, CETP, CFB, CFD, CFH, CFHR1, CFHR2, CFHR4, CFHR5, CFI, CFP, CHL1, CLEC3B, CLU, CNDP1, COG4, COL18A1, COL6A3, COLEC10, COLEC11, COMP, CP, CPB2, CPN1, CPN2, CRISP3, CRP, CRTAC1, CST3, DBH, DPP4, DSG2, ECM1, EFEMP1, EIF3G, ENPP2, ERN1, F10, F11, F12, F13A1, F13B, F2, F5, F7, F9, FBLN1, FCGBP, FCN2, FCN3, FETUB, FGA, FGB, FGG, FLNA, FN1, FUCA1, GAPDH, GC, GGH, GNPTG, GPLD1, GPX3, GSN, HABP2, HBA1, HBB, HGFAC, HP, HPR, HPX, HRG, HSP90B1, HSPA5, HSPG2, IGF2, IGFALS, IGFBP3, IGFBP5, IGFBP6, IGLL1, IGLL5, IL1RAP, INHBC, ITGA2, ITIH1, ITIH2, ITIH3, ITIH4, JCHAIN, KLKB1, KNG1, KRT1, KRT10, KRT2, KRT5, KRT9, LBP, LCP1, LDHA, LDHB, LGALS3BP, LOC102723407, LPA, LRG1, LRP1, LTF, LUM, LYVE1, LYZ, MAN1A1, MASP1, MASP2, MBL2, MMP2, MSN, MST1, NCAM1, NECTIN1, NEO1, NRP1, OLFM1, ORM1, ORM2, PCOLCE, PCSK9, PCYOX1, PDIA3, PEPD, PF4, PFN1, PGLYRP2, PI16, PIGR, PKM, PLA2G7, PLG, PLTP, PLXDC2, PNPLA8, PON1, PON3, PPBP, PPIB, PRG4, PROC, PROCR, PROS1, PROZ, PZP, QSOX1, RARRES2, RBP4, RNASE1, SAA4, SELENOP, SELL, SERPINA1, SERPINA10, SERPINA3, SERPINA4, SERPINA5, SERPINA6, SERPINA7, SERPINC1, SERPIND1, SERPINF1, SERPINF2, SERPING1, SHBG, SPP2, ST3GAL6, TF, TFRC, TGFBI, THBS1, TLN1, TMEM198, TNXB, TTR, TUBB1, UTS2, VCL, VNN1, VTN, VWF

Column: mmc1.xlsx-ST9-CMD_Sensitivity-Unnamed_2
Genes (41): ADAMTS13, ADIPOQ, ALB, AMBP, APCS, APOC1, APOC3, APOC4, APOH, C3, CDH5, COL6A3, CRP, CRTAC1, DPP4, F13B, F2, FBLN1, GC, GSN, HABP2, HGFAC, HP, HRG, IGLL5, IL1RAP, INHBC, ITIH2, ITIH3, LDHA, LGALS3BP, LYVE1, MAN1A1, PLG, PLTP, PON3, PRG4, SAA4, SERPINC1, SHBG, VTN

Column: mmc1.xlsx-ST11-5xCV-Supplementary_Table_11_5_Fold_Cross-Validation_of_Candidate_Protein_Markers_of_Healthy_Aging_and_Resilience
Genes (10): APCS, C3, CRP, CRTAC1, F2, GSN, HP, ITIH2, ITIH3, VTN

Column: mmc1.xlsx-ST14-MH_LL_Nom-Unnamed_1
Genes (87): ADIPOQ, AFM, AHSG, AOC3, APCS, APOA1, APOA4, APOC1, APOC4, APOL1, B2M, BCHE, BTD, C3, C4BPA, C7, C8B, C9, CD14, CFD, CFP, CLEC3B, CNDP1, COMP, CP, CPN1, CRP, CRTAC1, CST3, DBH, DPP4, ENPP2, ERN1, F10, F13A1, F13B, F2, F7, FCGBP, FCN2, FCN3, FGA, FGG, GPLD1, GPX3, GSN, HABP2, HGFAC, HP, HPR, HSP90B1, HSPA5, IGLL5, INHBC, ITGA2, ITIH1, ITIH2, ITIH3, KNG1, LBP, LRG1, LYZ, MASP1, MSN, NRP1, PCYOX1, PEPD, PFN1, PGLYRP2, PIGR, PLG, PON3, PRG4, PROC, PROZ, RNASE1, SELENOP, SERPINA1, SERPINA3, SERPINA4, SERPINA5, SERPINA7, SERPINF1, SERPING1, TFRC, TTR, VTN

Column: mmc1.xlsx-ST15-MH_ML_Nom-Unnamed_1
Genes (43): APCS, APOC2, APOE, C3, C7, C9, CD14, CFB, CFHR5, CFI, CHL1, CRP, CRTAC1, F2, FCN2, FGA, GGH, GSN, HP, HPR, HSPG2, ITIH2, ITIH3, KLKB1, LBP, LDHA, LGALS3BP, LRG1, MBL2, MSN, PIGR, PNPLA8, QSOX1, SAA4, SERPINA1, SERPINA3, SERPINA5, SERPIND1, SERPINF2, SERPING1, TFRC, TTR, VTN
